Paper: PMC6959903
Source: Rummagene, which extracts columns of genes from supplementary tables. Genes are given as human symbols even where the study used another organism, and not in the table's order.

Column: medi-99-e18676-s001.docx-0-Gene_symbol
Caption: Supplemental Digital Content
Genes (346): RNF128, SIDT1, SEC11C, IGF1, RAP1GAP, SEMA6D, SLCO1A2, KRT15, ADH1A, SYCP2, NXPE4, CENPK, THBS2, ANGPTL1, ARFGEF3, SLC39A8, HID1, ACKR4, MLPH, KIF11, PARM1, BPIFB2, KLK1, BPIFA2, HELLS, PLAG1, ABCA6, ZG16B, BPIFB1, BUB1B, GLYATL2, CDK1, SLC26A9, GCNT2, TRPV6, TCN1, CCDC68, FBP1, SLC9A1, FNDC1, COLEC12, RGCC, MYOC, PLAT, GALM, ZFHX4, MUC7, PIK3AP1, CDC42EP3, RNF150, CSN3, FYB2, ATP6V1C2, AQP3, HTN3, PEBP4, SLC31A2, TNFRSF11A, C7, MGAM2, CRABP2, BHLHA15, RRAGD, RASGRP1, CHST9, ASB5, CLU, RNASE8, ZNF726, ELAVL2, ENC1, GUCY1A1, LPO, CDH19, ABCA13, KAT2B, CENPU, C14orf39, PKHD1L1, FAM171B, FAM3D, PRB4, SLPI, FUT8, PDE3B, ACSS3, SOAT1, KCNJ16, OR2L8, SHC4, PTH2R, MSMB, WWC1, CXCL17, PDE3A, FIGN, ERBB4, ACSL1, MFGE8, KCNJ15, FAM3B, LTF, HSD11B2, PDE8B, MGLL, CTSC, LCN2, PIGR, NXPE1, LGR6, PAX9, DUSP1, SMCO4, HSPB8, CST2, AOC3, ABCA8, MFAP2, MAN1A1, CST1, CHRDL1, ANGPT1, GPD1, SCD, ASPA, TDRD12, SOX4, FAM227A, SLC16A14, CST5, CRYBG3, JCHAIN, TRPS1, VIT, VCAN, ADGRG2, ZNF300, ADGRV1, PON3, PDK4, STMN1, PALMD, DKK1, ALDH1L2, WIF1, PRKCH, PHLDB2, HDAC9, HGD, EYA1, SLC5A5, XBP1, FABP7, DEPTOR, AADAT, FOXP2, DUSP6, CDH13, ALDH1A1, DNASE2B, BLM, OR2L5, DTL, RUNX1T1, STATH, PRAME, ABI3BP, OR2AK2, RAPGEF4, MTHFD2, LPL, SERPINE2, LAMB1, ACADL, HBB, MAOB, DNAH14, MKI67, ALDH2, FGF10, LRRC26, PLCB4, FAM20A, ADH1B, PRKACB, AARD, CCL28, TSPAN8, DEFB1, CKMT2, PLIN1, DLX5, PKDCC, TCIM, POF1B, PLIN4, HORMAD1, DPT, DMBT1, PCDHB3, ODAM, ZNF730, STEAP4, B3GALT5, TUSC3, MEIS2, SLC13A5, LAMA4, SIX1, CD36, PTCH2, ANLN, OR2L2, ARHGEF38, WNT5A, OPRPN, GATM, HEY2, OBP2B, ENPP3, GPR15, GPR160, ADIPOQ, SCN7A, ANO5, MME, WDR72, KIF23, ZNF711, PIP, CHI3L2, NLN, TESC, GINS1, LYZ, AGFG2, APBA2, ABCD2, ATP2B2, PLEKHS1, XRCC2, CKS2, ARHGAP24, LIFR, PRH2, BMPR1B, GNA14, SNTB1, ADRA1A, ETNPPL, PRUNE2, SMR3A, PDE9A, CADPS2, CERS3, FAM111B, ADIRF, TOP2A, ADH1C, VTCN1, MYRIP, MUCL1, ETV1, DAPK1, ITGA9, PIK3C2G, CENPF, RBP4, COL9A1, FABP4, PXDN, MLC1, CRACR2A, C9orf152, ART3, THRSP, EZH2, TBX22, HAPLN1, EDIL3, ELL2, NOSTRIN, GABRP, SLC41A2, FDCSP, ST3GAL4, SPDEF, SH3BGRL2, PRB3, SLC37A2, NETO2, ALDH1L1, TTYH1, CSN1S1, EFHD1, DSC3, GNE, MAOA, PRLR, SLC7A2, APOD, TPD52L1, MYB, NXPE2, MANSC1, PDZK1IP1, SLC22A3, EGF, CRISP3, AQP5, SLC1A2, ATP6V0A4, SERPINB5, NUCB2, CCL21, MUC15, DPP4, PTGS2, ACP3, DNER, CCNB2, HTN1, IGSF10, LMOD3, CDK6, ST8SIA6, TMPRSS11E, TENT5C, NPNT, DHRS7, BAMBI, EPHA7, MAMDC2, LRRK2, NUSAP1, FAT1, BRIP1, PRR27, KIAA0040, CNTN5, NIBAN1, CA6, ABCA9, TBC1D30, JAG1, IQGAP2
